Gene lists read by software from the paper's tables and supplementary files (Rummagene). Names were converted to human gene symbols, whatever the organism studied; row order is not kept.

Genes (15): YTHDC1, VIRMA, WTAP, METTL14, METTL3, FTO, YTHDC2, ZC3H13, YTHDF3, YTHDF1, RBM15, ALKBH5, ALKBH3, YTHDF2, HNRNPC
Column: Data_Sheet_2.xlsx-Table_S2-Unnamed_2; fgene-11-00306.nxml--Gene
Caption: the LIHC dataset were selected. The clinicopathological data of all patients are summarized in **Supplementary Table S1**  Click here for additional data file

Paper: PMC7190981
